Source: Rummagene, which extracts columns of genes from supplementary tables. Genes are given as human symbols even where the study used another organism, and not in the table's order.

Genes (19): RPS17 RPS13 RPS20 RPS24 RPS15 RPS23 RPS28 RPS29 RPS18 RPS21 RPS27 FAU RPS16 RPS26 HTR1E RPS19 RPS5 RPS25 PSMD1
Column: 12877_2022_2989_MOESM2_ESM.docx-0-; 12877_2022_2989_MOESM2_ESM.docx-2-
Caption: and peer-reviewed using the Peer Review of Electronic Search Strategies (PRESS) process (Additional File **2**)  Additional file 2

Paper: PMC9013054
